Paper: PMC11108134
Gene lists read by software from the paper's tables and supplementary files (Rummagene). Names were converted to human gene symbols, whatever the organism studied; row order is not kept.

Column: pntd.0012112.s001.docx-0-Marker
Genes (7): CCR2 CD14 CD80 CD86 CEACAM8 ICAM1 NCAM1
